Paper: PMC5802554
Gene lists read by software from the paper's tables and supplementary files (Rummagene). Names were converted to human gene symbols, whatever the organism studied; row order is not kept.

Column: 41408_2017_47_MOESM1_ESM.xlsx-Dataset_1-Unnamed_0
Caption: and identified in two or more studies were classified as recurrent. TET2, CD28, DNTM3A, PLCG**1**  Supplementary dataset 1
Genes (30): TRAF6 VAV1 CREBBP TET2 TENM1 VAV2 GTF2I ATM AKT1 PDPK1 JAK1 FYN PRKD2 PLCG1 STAT6 LCK STAT5B DNMT3A JAK2 NOTCH1 CD28 CTNNB1 KMT2D STAT3 KRAS LRP6 FAT2 CCND3 MTERF2 IDH2
